Paper: PMC10189238
Source: Rummagene, which extracts columns of genes from supplementary tables. Genes are given as human symbols even where the study used another organism, and not in the table's order.

Column: 41423_2023_Article_1032.nxml--Human; 41423_2023_Article_1032.nxml--Orthologous_gene_pair; 41423_2023_Article_1032.pdf-5-Orthologous_gene_pair
Caption: make it easier to define genetic aberrations related to chemokines as potential standalone targets [**5**]  Clinical interpretation of the genomic variants of chemokines and receptorsCXCR4CXCR2CCR2CCR5CXCL12CCL2CCL11CCL5
Genes (48): CXCL17, CXCL2, CCL1, CXCL3, CCL3, CXCL5, CCL2, CCL25, CXCL9, CCL3L1, CXCL12, CCL4L2, CXCL14, CXCL1, CCL13, XCL2, CCL21, CCL19, CCL18, CCL23, CCL11, CCL15, CX3CL1, CCL7, CCL3L3, CCL5, CCL4L1, CXCL6, CCL16, CXCL16, CCL24, PF4V1, CXCL13, PPBP, CXCL11, CCL17, CCL26, CCL14, CCL20, CCL4, CXCL10, CCL28, CXCL8, CCL22, PF4, XCL1, CCL27, CCL8

Column: 41423_2023_Article_1032.nxml--Unnamed_2; 41423_2023_Article_1032.pdf-5-Unnamed_2
Genes (12): CXCR5, CCR6, CXCR2, CXCR6, XCR1, CCR8, CCR3, CCR10, CXCR3, CCR2, CX3CR1, CCR4

Column: 41423_2023_Article_1032.nxml--Symbol; 41423_2023_Article_1032.pdf-9-Symbol
Genes (25): CXCR6, XCR1, CCR3, CCR5, CX3CR1, CCRL2, CXCR2, CXCR4, ACKR3, CCR10, CXCR1, CCR4, CCR1, ACKR1, CCR8, ACKR2, CXCR3, ACKR4, CXCR5, CCR6, CCR7, PITPNM3, CCR9, CCR2, TNK2

Column: 41423_2023_Article_1032.nxml--Gene
Genes (8): CXCL12, CXCR4, CCL11, CCL5, CXCR2, CCR2, CCR5, CCL2

Column: 41423_2023_1032_MOESM2_ESM.docx-0-Gene
Caption: increased availability of transgenic mouse models (Table S1) and human disease-associated genetic data (Table S**2**)  Sup Table 2
Genes (61): CXCL5, CXCR4, CCL20, CCL16, CCL19, CCL13, CX3CL1, CCL23, CCL14, CCR7, CXCR2, XCL1, CCR6, ACKR3, CCR1, CCR2, CCRL2, CCL3L1, CCL11, CCL26, CCL22, CXCL12, CCR4, CXCL13, CXCR1, CCR3, CXCL2, CCL3L3, CCL3, CCL28, CCL24, CCL4, CXCL8, PF4, PITPNM3, CXCL6, CXCR6, CCR9, CCL7, CCL21, PF4V1, PPBP, CCL15, CXCR5, CCL4L2, CXCL11, ACKR4, XCL2, CCL8, CCR5, CCR8, CXCL10, CCL25, CXCL9, CX3CR1, ACKR1, CXCL14, CCL2, CCL1, XCR1, CXCL1

Column: 41423_2023_Article_1032.pdf-3-CCL1
Genes (24): CCL13, CCL11, CCL7, CCL3L3, CCL15, CCL3L1, CCL8, CCL5, CCL2, CCL14, CCL17, CCL3, CCL21, CCL4L1, CCL4, CCL23, CCL16, CCL19, CCL22, CCL18, CCL25, CCL20, CCL4L2, CCL24

Column: 41423_2023_Article_1032.pdf-4-CCL27
Genes (21): CXCL16, CXCL14, CXCL6, CXCL5, CXCL1, XCL2, PF4V1, CXCL17, CXCL13, CXCL10, CXCL2, CCL28, CXCL9, CX3CL1, CXCL11, PF4, CXCL8, CXCL3, PPBP, XCL1, CXCL12

Column: 41423_2023_1032_MOESM3_ESM.docx-0-Gene
Caption: in chemokine genes that are phenotypically associated with different health conditions and diseases (Table S**3**)  Sup Table 3
Genes (35): CXCL14, CCR5, CXCL3, CCR6, CCL26, CCR2, CCR3, CCR7, CXCL13, PITPNM3, CCL22, CCL17, CXCR2, CX3CR1, CCL20, CXCL2, CXCR6, CCL8, CXCL16, CCR10, CXCR1, CCL28, CXCR4, CCL16, CCL4L1, CXCL12, CCRL2, CXCR5, CCL5, CCL1, CCL21, CXCL11, CCR9, CXCL5, CX3CL1
